Gene lists read by software from the paper's tables and supplementary files (Rummagene). Names were converted to human gene symbols, whatever the organism studied; row order is not kept.

Genes (48): HBB DCSTAMP NRP1 PPARG KLK1 SWAP70 BLK CCL7 SIRPB1 FFAR3 SULT6B1 ADORA2B SLC32A1 POU2AF1 AKAP12 OSBPL10 NSMAF CD70 HLA-DQA2 JAKMIP3 TM4SF1 HLA-DQA1 CFAP74 LAIR2 PSPH CCL4L2 RHBDL1 CD79A CXCR5 ARPC5 MSR1 GNG13 TMEM176A PLXDC1 DHRS9 TMEM176B NIPAL4 PLPP3 BHLHE41 MS4A1 PLEKHG1 PIKFYVE GPER1 HLA-DQB1 CHRM4 BANK1 OLFM4 WIPF3
Column: pone.0282564.s003.xlsx-ABA_Reverted-GeneSymbol
Caption: are likely to have been reverted by abatacept and anti-TNFα can be found in **S2 File**  List of genes specifically reverted by ABA and anti-TNF.(XLSX)  Click here for additional data file

Genes (52): SULT6B1 NSMAF CD22 JAKMIP3 RHBDL1 CD70 PLXDC1 GNG13 TMEM176A PIKFYVE SWAP70 LAIR2 HLA-DQA2 OSBPL10 ARPC5 TPST1 EBF1 NIPAL4 MSR1 KRT1 PSPH OLFM4 BHLHE41 CXCL1 CD79A KDM5D CCL20 HBB FFAR3 TMEM176B WIPF3 COL9A3 HBD NRP1 IL1A ACP5 LGALS2 TFPI2 DDIT4L BANK1 TSC22D1 MT1G UXT SLC32A1 GPR15 MS4A1 HLA-DQA1 CDKN1C GPER1 LHFPL2 POU2AF1 KLK1
Column: pone.0282564.s003.xlsx-Anti-TNF_Reverted-GeneSymbol
Caption: are likely to have been reverted by abatacept and anti-TNFα can be found in **S2 File**  List of genes specifically reverted by ABA and anti-TNF.(XLSX)  Click here for additional data file

Genes (57): LCE1E KRTAP1-3 NEURL1 FASN LAYN PKIA TCL1A KRTAP19-2 EPB42 SLAMF1 C2CD4B HLA-DQA2 RHBDL1 CCL20 EMX1 CMSS1 ZBED2 CCL3L3 TFPI2 PYCR1 CD40LG IL23A SGPP2 CSF2 PDE4DIP ARHGAP10 SHFL IL6 C20orf141 IL1A DCXR TNF GSTM3 CXCL5 MYB KANK1 NEU4 KRTAP5-11 PI3 ACHE LRRD1 RHCG ADA TNFAIP6 HOXB2 LRRN3 PSAT1 MAB21L2 MMP10 RASIP1 CCL4L2 FEZ1 RAC3 KCNK15 CYB5R2 CSF3 PRSS36
Column: pone.0282564.s002.xlsx-ABAvsMTX_up-GeneSymbol
Caption: for metallopeptidases. The complete list of genes in these categories can be found in **S1 File**  List of genes significantly regulated in the different contrasts discussed in the paper.Namely: ABA—MTX, anti-TNF—MTX, TOCI—MTX, ABA—HD, anti-TNF—HD, TOCI—HD, MTX—HD.(XLSX)  Click here for additional data file

Genes (12): FCRL5 THBD CCR1 ARPC5 DEFA3 COL9A3 OSBPL10 ADORA2B LTF HP CAMP RPS4Y2
Column: pone.0282564.s002.xlsx-ABAvsMTX_dwn-GeneSymbol

Genes (148): TCEA3 TNFSF12 SSBP4 STN1 KBTBD11 TMEM170B CDKN1C SEMA4D DEFA3 CBX4 SLC32A1 PSTPIP1 SAP25 ARHGEF18 SIRPG ASGR1 LRRC14 TRERF1 NCF1 RCSD1 RNPEP PCYOX1L PPM1F H3C7 TNFSF13 ASB13 STX10 PER1 CCND3 MRPL55 KRT1 TUBB2A ZNF331 LY6E THEMIS2 ID1 IGLL1 ADAP2 NCLN APBA2 MAL H2AC21 ARHGAP1 NEURL1 RRAS AVPI1 VMO1 PRSS36 CA5B EPB42 MNT FBXO41 VSIR TPCN1 TMIGD2 APBB1 FAM117B RHBDL1 LDOC1 H1-10 BCL11A C20orf141 QDPR IGLL5 TSPAN14 CITED4 JDP2 CCR10 CTSG LEF1 FNDC10 FKBP5 ICAM4 CLEC10A KRTAP19-2 CDC42EP1 SLC16A5 ADISSP EPHX2 TECPR1 CALHM6 PNKD ZBTB47 SCML4 GZF1 SNAI1 ATF7IP2 LYRM9 DGKZ GAGE2B FOS PPM1N DENND6A BAMBI LRRD1 KRTAP1-3 JUNB PYCARD ABHD8 RAB43 TMC8 ZNF580 NDRG2 FAM120C H3C2 C3orf18 FFAR3 PECAM1 PRAM1 GPBAR1 WDR45B H1-3 NACC2 ABHD14A CH25H DGLUCY RIN1 SLC18B1 IMPA2 PIM2 RASA4 RPS6KA4 RAB11FIP4 MAP6D1 ZNF362 MAB21L2 MARVELD1 TNFSF9 FBXL16 CTNNBIP1 LCE1E RNF144B CDKN2D BCR KLF11 RAB11FIP1 DISC1 RAB37 ABCD3 S100B H1-1 NFAM1 DEFA4 HEXD YBEY HMGB2 FBXO32 THRA
Column: pone.0282564.s002.xlsx-ETAvsMTX_up-GeneSymbol

Genes (240): NABP1 ZSWIM6 IARS1 TNS1 SERPINB8 FNDC3A CLIC5 ABTB2 ZFYVE16 CYSTM1 ITGAV XAGE1B CXCL3 PLEKHG1 SLC16A10 TFPI2 CYP1B1 ELOVL7 BAZ1A CCL20 AKAP12 CD72 CREM IL1RN SYTL3 CDCP1 ABCA1 CCL2 CCL7 BACH2 APOBEC3G VGF EFR3A BCAR3 SEMA7A TMEM158 ADGRB1 PLEK2 PLPP3 OLR1 EIF4E CRYM GRB10 TNFRSF4 PAK1 CCR1 CYTH3 STARD4 MMP1 SLAMF7 MAMLD1 PIKFYVE EOMES TM4SF19 UBR1 KMO KLRD1 PHLDB1 NXPH4 ATP1B3 KCNJ15 LHFPL2 SH2D1B TNFRSF9 KANK1 ACTR3 COL9A3 SGPP2 CXCL2 ADORA2B RALGAPA1 COL4A2 SEPTIN10 TFPI BORCS5 DRGX AARS1 SACK1G SLC43A3 CTSL LY6K ZBED2 SLC39A8 BCAT1 DUSP4 PRKCI HLA-DQA2 SLCO4A1 HSD3B7 KLK1 CLDN14 DUSP6 HOMER1 DHRS9 PLEKHB2 DRAM1 TRPS1 TARS1 STX4 ID3 NRP1 PDE4DIP ATP6V1C1 TCF4 SEMA6B LPXN CXCL1 GFOD1 SPRY2 CXCL5 PSAT1 FNDC3B GK CD22 NEU4 MMP19 PSPH EMP1 AQP9 CSF2 ITGA5 ALG13 AUTS2 DDX60L MSR1 CXCR6 KLHL6 TNFSF15 PRR5L PPARG DPYSL4 IL1R1 RAMP1 ZNF697 CRADD LAIR2 KYNU FASLG ANTXR2 HVCN1 MPDU1 BMP6 TKTL1 DNAH17 HPSE F2RL2 KHDRBS3 PEA15 TRMT5 F3 HAVCR2 LY9 PMEPA1 DCSTAMP ATP13A3 EDN1 NRIP3 FGFR1 ST3GAL6 SPINK1 ARFGAP3 LYSET NR3C1 TMEM273 CTR9 CEP170 MYC GPR171 ALCAM PTPN22 LIMS1 INHBA CTNNAL1 SDSL DSE ZNF613 FLT1 LTF MET IL24 PGAP1 TSC22D1 CD109 ZHX2 RAB10 UPP1 DDIT4L SLC26A2 ACSL4 TM4SF1 HBB TMEM217 TPST1 SERPINB2 ATP6V1B2 SPIB SERPINB9 KLRC1 ASPH SPAG9 ARPC5 COXFA4L3 MS4A1 MGAM ASNS CD58 NFKB1 SCG5 CLEC5A SESN2 TPM4 HLA-DQA1 CORO1C FNIP2 GALNT6 SLC5A3 TNFRSF18 GCNA CHAC1 SPP1 FLCN BHLHE41 DPYSL3 STAT4 FEZ1 NSMAF PNP PLCXD1 MMP10 AMPD3 SLC7A11 MAP3K20 VRK2 XCL1 CD93 GNG4 HIVEP2 SLC3A2 GEM SOWAHC
Column: pone.0282564.s002.xlsx-ETAvsMTX_dwn-GeneSymbol

Genes (66): LHFPL2 CXCL3 MMP9 MMP1 IL4I1 PSAT1 MYB IL6 KMO C2CD4B KRTAP5-11 CSF2 TSC22D1 LRRD1 C11orf96 CSF3 TXNRD1 CCL4L2 ARHGAP10 GRB10 AQP9 MFSD2A TFPI2 DPYSL4 AMPD3 CCL3L3 PKIA PYCR1 IL1A SLAMF1 CXCL5 TNFSF15 DOCK4 NEU4 CCL2 PI3 CCL20 KANK1 MMP10 EPB42 F3 COXFA4L3 CMSS1 MET PDE4DIP SGPP2 KRTAP19-2 CXCL2 CXCL1 LY9 GJB2 ELOVL7 SLC7A11 ABTB3 ZBED2 HOXB2 ACOD1 TNF CTSL TM4SF19 SERPINB2 DDIT4L HBG1 TNFAIP6 RHCG PTGS2
Column: pone.0282564.s002.xlsx-ABAvsHD_up-GeneSymbol

Genes (14): THBD LTF CSF1R HP KDM5D KRT1 NFAM1 RPS4Y1 RPS4Y2 CAMP MRTFB DDX3Y CARD9 DEFA3
Column: pone.0282564.s002.xlsx-ABAvsHD_dwn-GeneSymbol

Genes (63): ABHD8 SNAI1 LYRM9 RASA4 CDKN2D PRSS36 BCL11A KRTAP19-2 CA5B FBXO32 GZF1 NACC2 THRA ADD2 NEURL1 ERAP2 APBA2 RNF135 BAMBI CTSG RAB11FIP1 IL6 RPP30 ADAP2 VSIR ABCD3 NLRP3 LRRD1 ZNF362 JUNB H1-10 FKBP5 CCND3 H1-3 FOLR3 DEFA4 EPB42 LEF1 ZRSR2 DENND6A SYF2 TMEM119 SIK1 FAM209A RCSD1 AHNAK HMGB2 HP FBXL16 RIN1 SLC16A5 RNF141 IGLL1 CH25H IGLL5 ZNF683 FOS MARVELD1 ID1 FAM117B RAB11FIP4 ATF7IP2 ZNF331
Column: pone.0282564.s002.xlsx-ETAvsHD_up-GeneSymbol

Genes (121): PLEK2 CREM NFKB1 HPSE CAMP RORC DRAM1 PHLDB1 CXCL5 DHRS9 SDSL LIPN RPS4Y1 PAK1 ATP13A3 FPR3 KMO FEZ1 PMEPA1 NEU4 HIVEP2 ATP1B3 CD109 SLC39A8 RPS4Y2 LTF DDX3Y PEA15 TNFRSF9 SLC26A2 PHLDB3 ABCF2 HAVCR2 FNIP2 EIF4E RAMP1 SH2D1B EOMES SLC43A3 MELTF INHBA TM4SF1 HLA-DQB1 OLR1 CHST7 CXCR3 HLA-DQA2 DPYSL4 VGF MMP19 SLC7A11 CCL2 ALG13 SERPINB8 ZBED2 CLEC5A FNDC3A PSAT1 GNG4 CCR5 TNFRSF4 GK APOBEC3G BORCS5 STAT4 BCAR3 CXCL3 SERPINB2 GBP1 MMP1 PDE4DIP CHAC1 TMEM217 SPINK1 FLT1 TMEM273 UPP1 CRTAM ITGAV LPXN CLIC5 STARD4 CYSTM1 TARS1 SLAMF7 PAPSS2 KLHL6 XCL1 TMEM158 CCL4L2 EMP1 PPARG SPRY2 IL24 ZHX2 TM4SF19 HGSNAT ATP6V1B2 ABTB2 KANK1 ZSWIM6 CCL7 KRT86 SPP1 IL1RN SNUPN FASLG PRR5L MMP10 DCSTAMP ATP6V1C1 SPAG9 KLRC1 CYTH3 CXCR6 SOWAHC NRIP3 KCNJ15 MAMLD1 BAZ1A TNFSF15
Column: pone.0282564.s002.xlsx-ETAvsHD_dwn-GeneSymbol

Genes (5): TMEM176A HLA-DQA2 TMEM176B HLA-DQA1 IL6
Column: pone.0282564.s002.xlsx-TOCIvsHD_up-GeneSymbol

Genes (6): HBG1 PDE4DIP RPS4Y2 DDX3Y RPS4Y1 MRTFB
Column: pone.0282564.s002.xlsx-TOCIvsHD_dwn-GeneSymbol

Genes (60): BHLHE41 ARPC5 PLPP3 CCL20 MS4A1 IL1A GPER1 EBF1 CXCL3 MT1G CD70 DCSTAMP PLEKHG1 NSMAF TPST1 BANK1 TM4SF1 KLK1 LAIR2 LHFPL2 SWAP70 TM4SF19 CD79A PPARG TMEM176A HBB DHRS9 MSR1 SERPINB2 CXCL5 OSBPL10 F3 PIKFYVE HBD HLA-DQA2 ACP5 GPR15 BLK MET AKAP12 DDIT4L ADORA2B POU2AF1 CTSL SLC7A11 PSPH MMP10 TSC22D1 CCL7 NRP1 CXCL1 HLA-DQA1 CD22 NIPAL4 OLFM4 TMEM176B TFPI2 MMP1 CXCR5 COL9A3
Column: pone.0282564.s002.xlsx-MTXvsHD_up-GeneSymbol

Genes (30): CHRM4 SIRPB1 PLXDC1 PRSS36 FFAR3 WIPF3 DDX3Y SLC32A1 KDM5D RHBDL1 JAKMIP3 CFAP74 CCL4L2 SULT6B1 LGALS2 LRRD1 KRT1 RPS4Y1 MRTFB RPS4Y2 NEURL1 KRTAP19-2 LGI4 CDKN1C EPB42 UXT HLA-DQA2 MYOM2 GNG13 HLA-DQB1
Column: pone.0282564.s002.xlsx-MTXvsHD_dwn-GeneSymbol

Paper: PMC9987802
